Paper: PMC9840596
Source: Rummagene, which extracts columns of genes from supplementary tables. Genes are given as human symbols even where the study used another organism, and not in the table's order.

Column: 10875_2022_Article_1351.nxml--Protein
Caption: P1 was analyzed for protein changes by the Olink assay enabling the analysis of 26**5**  Selected plasma protein levels in patient number 1 that show a variation of at least twofold when comparing levels before and during treatment with baricitinib4EBP1ANXA1CCL19CXCL10FGF21GZMBGZMHIFN-ɣIL-5OSMPPYVIM
Genes (10): ANXA1, CCL19, CXCL10, FGF21, GZMB, GZMH, IL5, OSM, PPY, VIM
